Gene lists read by software from the paper's tables and supplementary files (Rummagene). Names were converted to human gene symbols, whatever the organism studied; row order is not kept.

Genes (10): BACH2 CCR3 CTSH ERBB3 IL12A IL18RAP INS LPP TAGAP UBASH3A
Column: ard-69-12-2169.nxml--Position
Caption: loci studied, resulting in a p value threshold of 0.004 for claims of significance (**table 1**)  Association analysis of T1D and CD associated SNPs in UK JIA case–control cohortRGS1ATGIFIH1

Paper: PMC3002762
